Paper: PMC12038056
Source: Rummagene, which extracts columns of genes from supplementary tables. Genes are given as human symbols even where the study used another organism, and not in the table's order.

Column: fpsyg-16-1377368.nxml-Table_4-Variables
Genes (5): CTSC, ERMAP, PC, TCN1, WDTC1
